Gene lists read by software from the paper's tables and supplementary files (Rummagene). Names were converted to human gene symbols, whatever the organism studied; row order is not kept.

Genes (115): AGO2, ANGEL2, ATXN2, ATXN2L, BOLL, CAPRIN2, CASC3, CCT5, CELF1, CIRBP, CPEB1, DAZL, DDX1, DDX10, DDX41, DDX42, DDX5, DDX50, DDX6, DHX36, DIS3, DKC1, EIF2S1, EIF3D, EIF4A1, EIF4E, EIF4ENIF1, EIF4G1, EIF4G2, ELAVL1, EXD1, FAM120A, FASTK, FASTKD2, FMR1, FUS, FXR2, G3BP1, GNL3, GTPBP2, HABP4, HNRNPA1, HNRNPK, IGF2BP1, IGF2BP3, JAKMIP1, KHSRP, LARP1, LARP4, LARP4B, LIN28A, LONP1, LSM14A, MAEL, MAGOH, MARF1, MBNL1, MEX3C, MIF4GD, MOV10, MRPL21, MSI1, MSI2, NCBP1, NIFK, NOP2, NSUN7, NUP98, PABPC1, PAPOLB, PCBP2, PCID2, PIWIL1, PIWIL2, PNLDC1, PRKDC, PTBP3, PUM1, PUM2, PURB, RBM7, RBPMS, RBPMS2, RPL11, RPL12, RPL13A, RPS5, RTRAF, SAMD4B, SMN1, SRP68, SRSF1, STAU1, SUGP2, SYNCRIP, TACO1, TARDBP, TDRD7, TIA1, TIAL1, TNRC6B, TNRC6C, TRDMT1, TRIM32, TRIM71, TRNT1, UPF1, XPO5, XPOT, XRN1, YBX1, YBX3, YTHDF2, ZCCHC8, ZNF638
Column: ADVS-9999-e77155-s002.xlsx-data_2-List_of_RNA-binding_proteins_identified_in_heat_shock_granules; ADVS-13-e77155-s001.xlsx-data_2-List_of_RNA-binding_proteins_identified_in_heat_shock_granules

Paper: PMC13472119
